Paper: PMC8801801
Source: Rummagene, which extracts columns of genes from supplementary tables. Genes are given as human symbols even where the study used another organism, and not in the table's order.

Column: fphar-12-779899.nxml--Exposures
Genes (19): CCL2, CCL27, CCL5, CCL7, CXCL1, CXCL9, IL10, IL13, IL17A, IL18, IL1RN, IL2, IL4, IL5, IL6, IL7, IL9, MIF, TNFSF10
